Paper: PMC10713875 (part 2 of 6)
Source: Rummagene, which extracts columns of genes from supplementary tables. Genes are given as human symbols even where the study used another organism, and not in the table's order.

Column: CTM2-13-e1503-s003.xlsx-CD8effector_PDDMvsH-Unnamed_0
Caption: and PDDM, we investigated the DEGs for each cell type (Figure 2A and Tables **S3**)  Supporting information  Click here for additional data file
Genes (1923): A2M AASDH AASDHPPT ABCF1 ABHD14B ABHD2 ABI1 ACAA2 ACADM ACADVL ACAP1 ACAP2 ACBD3 ACBD5 ACIN1 ACLY ACOT13 ACSL3 ACSL4 ACSL5 ACTB ACTR2 ACTR3 ACTR6 ADAR ADCY7 ADD1 ADD3 ADGRG1 ADNP ADRB2 ADSS2 AEBP2 AFTPH AGFG1 AGGF1 AGL AGPS AGTPBP1 AHCTF1 AHNAK AIDA AKAP11 AKAP9 AKNA AKT3 ALYREF ANKHD1 ANKIB1 ANKLE2 ANKRD13A ANKRD17 ANO6 ANP32A ANP32E ANTKMT ANTXR2 ANXA11 ANXA2 ANXA5 AP2B1 AP3B1 AP3S1 APAF1 APBB1IP APC API5 APMAP APOBEC3G APOBR APOL6 APPL1 APRT ARAP2 ARCN1 ARF1 ARF3 ARF5 ARFGAP3 ARFGEF1 ARGLU1 ARHGAP10 ARHGAP15 ARHGAP18 ARHGAP25 ARHGAP26 ARHGAP30 ARHGAP5 ARHGDIB ARHGEF1 ARHGEF18 ARHGEF2 ARHGEF3 ARHGEF6 ARID1A ARID4A ARID5A ARID5B ARL1 ARL14EP ARL4C ARL5A ARL6IP1 ARL6IP4 ARL6IP5 ARL8B ARLN ARPC1B ARPC2 ARPC5 ARPC5L ARPP19 ASCC3 ASF1A ASH1L ASXL1 ASXL2 ATAD2 ATAD2B ATF2 ATF6 ATF6B ATF7IP ATG13 ATG2A ATG3 ATL3 ATM ATMIN ATP11B ATP13A3 ATP2A2 ATP2B1 ATP2B4 ATP5MC2 ATP5MC3 ATP5ME ATP5PB ATP5PF ATP6V0C ATP6V0E1 ATP6V1E1 ATP6V1G1 ATP8B2 ATR ATRX ATXN2 ATXN7 ATXN7L3B AXIN1 AZIN1 B2M B4GALT4 B4GALT5 BACC1 BAZ1A BAZ1B BAZ2B BCAP29 BCL10 BCL11B BCL2L1 BCL2L11 BCOR BDP1 BICD2 BICRAL BIN1 BIRC3 BIRC6 BLOC1S1 BLTP1 BMI1 BMS1 BNIP2 BOD1L1 BPGM BPNT2 BPTF BRD1 BRD2 BRD7 BRD8 BST2 BTAF1 BTBD7 BTF3 BTG1 BTN3A2 BTN3A3 C12orf75 C14orf119 C18orf32 C1D C1GALT1 C1orf56 C21orf91 C6orf62 CAAP1 CAB39 CALCOCO2 CALHM2 CALM1 CALR CAND1 CANX CAPN15 CAPN2 CAPN7 CAPRIN1 CAPZA1 CAPZB CARD8 CASC3 CASP8AP2 CAST CBL CBX3 CBX5 CCAR1 CCDC117 CCDC186 CCDC28B CCDC47 CCDC6 CCDC66 CCDC82 CCDC85B CCDC88C CCDC91 CCL5 CCND2 CCND3 CCNH CCNL1 CCPG1 CCSER2 CCT3 CCT5 CCT6A CCZ1 CD164 CD2 CD247 CD2AP CD300A CD37 CD3D CD3E CD3G CD4 CD46 CD48 CD55 CD63 CD69 CD7 CD81 CD84 CD8A CD8B CD99 CDC25B CDC27 CDC40 CDC42EP3 CDC42SE1 CDC50A CDC5L CDC73 CDK12 CDK2AP2 CDK5RAP2 CDK6 CDKN2D CDV3 CEBPB CELF2 CEMIP2 CENPB CENPC CENPK CEP104 CEP192 CEP250 CEP290 CEP350 CEP57 CEP78 CERT1 CFAP97 CFL1 CGAS CGGBP1 CHCHD1 CHD1 CHD2 CHD3 CHD4 CHD8 CHD9 CHLSN CHM CHMP2A CHMP3 CHORDC1 CHST12 CHTOP CHURC1 CIAO1 CIAO2A CIAO2B CIRBP CISH CITED2 CKAP5 CKLF CLEC2B CLIC1 CLINT1 CLN3 CLOCK CLPX CLSTN1 CLTA CLTC CMC1 CNOT4 CNOT6 CNOT6L CNPY2 CNST CNTRL COA6 COA8 COMMD8 COPB1 COPB2 CORO1A CORO1B COX16 COX20 COX6B1 COX8A COXFA4 CPEB4 CPNE3 CPSF2 CRCP CREB1 CREBBP CREM CRIP1 CRKL CRYBG1 CSGALNACT2 CSNK1A1 CSNK1G1 CSNK1G3 CSNK2A2 CST7 CTBP2 CTCF CTR9 CTSB CTSC CTSD CTSW CUL2 CUL3 CUTA CWC22 CX3CR1 CXCR4 CYBA CYCS CYLD CYP51A1 CYTIP CZIB DAD1 DAXX DAZAP2 DBI DCAF7 DCAF8 DCP2 DCTN1 DCUN1D1 DDIT4 DDX1 DDX17 DDX21 DDX23 DDX39B DDX3Y DDX42 DDX46 DDX5 DDX50 DEK DENND2D DENND4A DENND4C DESI2 DHX16 DHX36 DHX38 DHX8 DIAPH1 DIAPH2 DICER1 DIS3 DMAC1 DMTF1 DMXL1 DNAJA1 DNAJA2 DNAJB1 DNAJB14 DNAJB6 DNAJC1 DNAJC10 DNAJC13 DNAJC15 DNAJC21 DNAJC8 DNMT1 DOCK10 DOCK11 DOCK2 DOCK8 DPM1 DPM3 DPP7 DPP8 DPY30 DPYD DR1 DTHD1 DTX3L DUS1L DUSP1 DUSP2 DYNC1H1 DYNC2I1 DYNLL1 DYNLL2 DYNLT1 DYRK1A DYRK2 E2F3 ECI2 ECPAS EDF1 EEA1 EED EEF1A1 EEF1D EEF1G EFCAB14 EFHD2 EFR3A EGLN2 EHD1 EHMT1 EID1 EIF1B EIF2AK1 EIF2S1 EIF2S2 EIF3A EIF3D EIF3F EIF3H EIF3L EIF4A1 EIF4A2 EIF4B EIF4E3 EIF4EBP2 EIF4G1 EIF4G2 EIF4G3 EIF5B ELK3 ELK4 ELOB EMB EMP3 EMSY ENC1 ENPP4 ENY2 EOMES EP300 EP400 EPB41 EPC2 EPG5 EPRS1 EPS15 EPSTI1 ERAP2 ERBIN ERCC5 ERCC6L2 ERICH1 ERVK3-1 ESYT1 ETNK1 ETS1 EVI2A EVI2B EVL EXOC1 EXOC2 EXOC5 EXOSC10 EZR F8A1 FAM107B FAM120A FAM133B FAM13B FAM174C FAM193A FAM199X FAM3C FAM76B FAM78A FAM8A1 FAR1 FAS FASLG FBXL3 FBXL5 FBXO32 FBXO6 FBXW2 FBXW7 FCGR3A FCRL3 FEM1B FEZ2 FGFBP2 FGFR1OP2 FGL2 FKBP1A FKBP2 FKBP3 FKBP5 FKBP8 FLI1 FLNA FLOT2 FMR1 FNBP1 FNBP4 FNDC3A FNTA FOSL2 FOXJ3 FOXN2 FOXP1 FRYL FTH1 FTL FUBP1 FUS FXYD5 FYTTD1 G3BP1 G3BP2 GABARAP GABARAPL1 GABPA GADD45B GADD45GIP1 GANAB GAPDH GAPVD1 GBF1 GBP1 GBP3 GBP4 GBP5 GCLM GDI1 GET3 GFPT1 GGA1 GIGYF2 GIMAP1 GIMAP2 GIMAP4 GIMAP5 GIMAP6 GIMAP7 GIMAP8 GLCCI1 GLG1 GLIPR1 GLO1 GLRX GLS GLUL GLYR1 GNA13 GNAI3 GNAS GNB1 GNG10 GNG2 GNL3L GNLY GNPTAB GOLGA3 GOLGA4 GOLGB1 GOLM2 GOPC GPAA1 GPATCH11 GPATCH2 GPATCH2L GPATCH8 GPR174 GPR183 GPR65 GPRIN3 GPS2 GPSM3 GSE1 GSK3B GSTK1 GSTP1 GTF2A1 GTF2A2 GTF2I GZMA GZMB GZMH GZMK H1-10 H1-2 H1-3 H1-4 H2AC20 H2AC6 H2AZ1 H3-3A H3-3B H3C4 H4C3 HADHA HAUS6 HBA2 HBB HDAC7 HDLBP HEATR5B HELB HELZ HERC1 HERC3 HERC4 HERPUD1 HEXD HINT1 HIPK2 HIPK3 HIVEP2 HLA-A HLA-B HLA-C HLA-DMA HLA-DPA1 HLA-DQA1 HLA-DQB1 HLA-DRA HLA-DRB5 HLTF HMGN1 HMGN4 HNRNPA0 HNRNPA1 HNRNPA2B1 HNRNPA3 HNRNPAB HNRNPC HNRNPDL HNRNPF HNRNPH1 HNRNPL HNRNPR HNRNPU HNRNPUL2 HOOK3 HOPX HP1BP3 HPGD HPS3 HSD17B11 HSP90AA1 HSP90AB1 HSP90B1 HSPA4 HSPA8 HSPA9 HSPD1 HSPH1 HTATSF1 HTT HUWE1 HYOU1 IARS2 ICAM3 ICE1 ID2 IDI1 IDS IER5 IFI16 IFI27L2 IFI6 IFITM1 IFNAR1 IFNAR2 IFNG IFRD1 IGF2R IGFLR1 IKBIP IKZF3 IL10RB IL2RB IL32 ILRUN INO80 INO80D INPP4B INPP5D IPO7 IPO8 IQGAP1 IRF1 IRF2 IRF9 ISCA1 ISCA2 ISG20 ITCH ITGA4 ITGAL ITGAM ITGB1BP1 ITPR1 ITPR2 ITSN2 IVD JADE1 JAK1 JAZF1 JUNB KAT2B KAT6A KAT6B KCNAB2 KDM1A KDM2A KDM3A KDM3B KDM5A KDM5B KGD4 KHDRBS1 KIAA0040 KIAA0232 KIAA0586 KIDINS220 KIF21A KIF21B KIF2A KIF3B KIF5B KIFAP3 KLC1 KLF12 KLF13 KLF2 KLF3 KLF6 KLF9 KLHL9 KLRD1 KLRF1 KLRG1 KLRK1 KMT2A KMT2C KMT5B KPNA1 KPNA4 KPNB1 KRABD5 KRAS KRCC1 KRI1 KRTCAP2 KTN1 LAMP1 LAMP2 LAMTOR5 LAPTM5 LARP1 LARS1 LASP1 LAT LATS1 LAX1 LBH LBR LCP1 LCP2 LDHA LDHB LDLR LEMD3 LENG8 LEO1 LEPROTL1 LFNG LGALS1 LIMA1 LIMD2 LIME1 LITAF LIX1L LMAN1 LNPEP LNPK LPAR6 LPIN2 LRCH3 LRIF1 LRPPRC LRRC75A LRRFIP1 LRRFIP2 LSG1 LSM10 LSM14A LSM6 LSP1 LTB LTN1 LUC7L2 LUC7L3 LUZP1 LY6E LY75 LYN LYSMD3 LYST LYZ LZIC MACF1 MAD1L1 MAF MAML1 MAN1A1 MAN1A2 MAN2A1 MAP3K1 MAP3K12 MAP3K2 MAP3K4 MAP3K5 MAP3K8 MAP4 MAP4K4 MAPK14 MAPK9 MAPKAP1 MARCHF7 MARCKSL1 MARK2 MAST3 MAT2B MBD2 MBNL1 MBNL3 MBP MCL1 MCMBP MCPH1 MDFIC MDH2 MDM2 MDN1 ME2 MECP2 MED1 MED10 MED11 MED13 MED13L MED17 MEF2A MEGF9 MESD METRNL MEX3C MFAP1 MFSD6 MGA MGAT4A MIA2 MIA3 MIB1 MICOS10 MICOS13 MICU2 MIER1 MIF MLEC MLLT6 MMP24OS MOB1A MOB3A MON2 MORC3 MPHOSPH8 MPLKIP MPRIP MR1 MRFAP1 MRFAP1L1 MRPL10 MRPL15 MRPL18 MRPL36 MRPL38 MRPL42 MRPL51 MRPS12 MRPS24 MRPS28 MRPS5 MRPS6 MSL1 MSMO1 MSN MT-ATP6 MT-CO1 MT-CO2 MT-CO3 MT-CYB MT-ND1 MT-ND2 MT-ND3 MT-ND5 MT-ND6 MTCH1 MTDH MTLN MTMR12 MTPN MTR MTRFR MYBL1 MYCBP2 MYD88 MYH9 MYLIP MYO5A MYO9A MYSM1 N4BP1 N4BP2L2 NABP1 NAIP NAP1L1 NAPA NBEAL2 NBN NBR1 NCALD NCBP2AS2 NCKAP1L NCOA1 NCOA2 NCOA3 NCOA4 NCOA6 NCOR1 NCOR2 NCR3 NDEL1 NDUFA13 NDUFA2 NDUFA3 NDUFA7 NDUFAB1 NDUFB2 NDUFB3 NDUFS1 NDUFS6 NDUFV2 NEDD8 NEDD9 NEK7 NFATC2 NFE2L1 NFIL3 NFKB1 NFKBIA NFYB NGRN NHERF1 NHLRC2 NHSL2 NIBAN1 NIFK NIN NIPBL NKG7 NKTR NLRC3 NLRC5 NME2 NMI NNT NOL7 NOL8 NOM1 NONO NOP10 NOP14 NOTCH1 NOTCH2 NPAT NPC1 NPHP3 NR2C2 NR3C1 NR4A2 NRBF2 NRDC NSD1 NSD3 NSF NSG1 NSMCE1 NUCKS1 NUCLEOLIN NUDT21 NUDT3 NUFIP2 NUMA1 NUP153 NUP42 NUP50 NUP62 NUS1 NUTF2 OAS2 OAZ1 OGA OGT OPA1 OPTN OSBP OSBPL11 OSBPL8 OSTM1 OTUD4 OXSR1 P2RY10 PAFAH1B1 PAG1 PAGR1 PAK2 PANK3 PAPOLA PAPOLG PARP1 PARP14 PARP4 PATL1 PATL2 PAXBP1 PBDC1 PBRM1 PCBP1 PCF11 PCGF5 PCM1 PCMTD1 PCNX4 PCSK7 PDCD10 PDCD5 PDCD7 PDE3B PDE4D PDIA6 PDS5A PDS5B PET100 PFDN6 PFN1 PGAM1 PGK1 PGRMC2 PHACTR2 PHAX PHB2 PHC3 PHF19 PHF20L1 PHF21A PHF3 PHF6 PHPT1 PHRF1 PIBF1 PICALM PIK3CA PIK3CD PIK3CG PIK3IP1 PIM1 PIM2 PITPNB PJA2 PKN1 PKN2 PLAAT2 PLAAT3 PLAAT4 PLAC8 PLCB2 PLCG2 PLCL2 PLEC PLEK PLEKHA3 PLEKHF1 PLEKHF2 PLEKHG3 PLEKHO2 PLPBP PMM2 PMVK PNP PNPLA2 PNPLA8 PNRC2 POFUT4 POGZ POLD4 POLR1H POLR2B POLR2J3 POLR3D PPDPF PPFIA1 PPID PPIL4 PPM1G PPP1CA PPP1CB PPP1R12A PPP1R15B PPP1R8 PPP2R2A PPP2R2B PPP2R2D PPP2R5A PPP3CA PPP3R1 PPP4C PPP4R3A PPP4R3B PPP6R1 PPTC7 PRDM1 PRDX5 PRDX6 PRKACA PRKACB PRKAR1A PRKCH PRKDC PRMT2 PROK2 PRORP PRP4K PRPF40A PRPF8 PRR13 PRR14L PRR5 PRR5L PRRC1 PRRC2C PSD4 PSIP1 PSMA2 PSMA5 PSMA6 PSMA7 PSMB10 PSMB4 PSMB7 PSMB8 PSMD1 PSMD12 PSMD9 PSME1 PSME3 PTBP3 PTCH1 PTEN PTGDR PTGES3 PTK2B PTMS PTPN11 PTPN12 PTPN18 PTPN4 PTPRC PTTG1IP PUM2 PUM3 PURA PURB PWWP2A PYCARD PYROXD1 QKI R3HCC1L RAB10 RAB11FIP1 RAB14 RAB1B RAB21 RAB27A RAB29 RAB2A RAB35 RAB3GAP2 RAB4B RAB5B RAB6A RAB8A RAB8B RABEP1 RABGAP1L RAD21 RAD23B RAD50 RALA RALBP1 RALY RANBP2 RANBP6 RAP1GAP2 RAP2A RAP2B RAPGEF1 RAPGEF6 RASA2 RASA3 RASGRP1 RB1 RB1CC1 RBBP6 RBIS RBL1 RBL2 RBM12 RBM18 RBM26 RBM27 RBM28 RBM3 RBM33 RBM38 RBM4 RBMX RBX1 RC3H2 RCC2 RCOR3 RCSD1 RDX RECQL RESF1 REST REV3L REXO2 RFC1 RFFL RGS3 RHOA RHOQ RIF1 RIGI RIOK3 RIPK1 RIPOR2 RLIM RNASEK RNF115 RNF130 RNF166 RNF168 RNF169 RNF19A RNF20 RNF213 RNF38 RNF4 RNF8 RO60 ROCK1 ROCK2 RPA1 RPAP2 RPAP3 RPL12 RPL13A RPL14 RPL15 RPL17 RPL21 RPL22 RPL23 RPL23A RPL24 RPL26 RPL27 RPL27A RPL28 RPL3 RPL31 RPL32 RPL34 RPL35 RPL35A RPL36 RPL36A RPL36AL RPL37 RPL37A RPL38 RPL39 RPL41 RPL6 RPL7 RPL7L1 RPL8 RPLP1 RPP21 RPP38 RPRD2 RPS11 RPS13 RPS14 RPS15A RPS16 RPS17 RPS18 RPS19 RPS2 RPS20 RPS21 RPS24 RPS25 RPS26 RPS27 RPS28 RPS29 RPS3 RPS3A RPS4X RPS6 RPS6KA3 RPSA RRBP1 RSBN1 RSBN1L RSRC2 RUFY1 RUNX1 RWDD3 RYBP S100A10 S100A11 S100A4 S100A6 S100PBP S1PR1 S1PR4 S1PR5 SACS SAFB SAMD1 SAMD3 SAMD9 SAMD9L SAMSN1 SAP30 SARAF SARNP SART3 SASH3 SBK1 SCAF11 SCAND1 SCFD1 SCLT1 SCML4 SCRN2 SCYL2 SDF2 SEC11C SEC16A SEC31A SEC61A1 SEC61B SECISBP2L SEL1L SELENOF SELENOH SEM1 SENP6 SENP7 SEPTIN1 SEPTIN11 SEPTIN2 SEPTIN6 SEPTIN7 SEPTIN9 SERBP1 SERF2 SERINC1 SERP1 SERPINB6 SERTAD1 SERTAD3 SESN3 SET SETBP1 SETD2 SETD5 SETX SF1 SF3A2 SF3B1 SFMBT2 SFT2D2 SH2D1A SH2D2A SH2D3C SH3BP5 SH3GLB1 SH3KBP1 SHFL SHKBP1 SHOC2 SHPRH SIK3 SIKE1 SINHCAF SIRAL2 SIRT1 SKA2 SKAP2 SKIC3 SLA2 SLAIN2 SLAMF1 SLAMF6 SLAMF7 SLC15A4 SLC16A7 SLC25A24 SLC25A6 SLC2A4RG SLC30A7 SLC39A10 SLC4A7 SLC5A3 SLC66A3 SLC7A6OS SLCO4C1 SLF1 SLF2 SLFN5 SLK SLTM SMAD4 SMAD7 SMAP1 SMARCA5 SMARCAD1 SMARCC1 SMARCC2 SMARCD1 SMARCD2 SMARCE1 SMC1A SMC2 SMC3 SMC4 SMC5 SMC6 SMCHD1 SMG1 SMG6 SMG7 SMIM30 SNAP29 SND1 SNIP1 SNRNP200 SNRPA SNRPE SNRPN SNX1 SNX10 SNX18 SNX20 SNX5 SNX6 SOCS1 SOCS4 SOD2 SOS1 SOS2 SP1 SP140 SP3 SP4 SPAG9 SPAST SPATA13 SPCS3 SPECC1L SPEN SPG11 SPN SPON2 SPSB3 SPTAN1 SPTBN1 SPTY2D1 SQLE SRCAP SREBF2 SRGN SRI SRP54 SRPK1 SRPRA SRRM2 SRSF1 SRSF3 SRSF4 SRSF5 SRSF7 SSB SSR3 SSX2IP ST6GAL1 ST8SIA4 STAG1 STAG2 STARD3NL STAT1 STAT5B STIM2 STK10 STK17A STK17B STK26 STK38 STK39 STK40 STOM STRN STX11 STX16 STX17 STX6 STX7 STX8 STXBP2 STXBP3 SUB1 SUCO SUDS3 SUPT16H SUPT6H SUPV3L1 SUZ12 SYAP1 SYNCRIP SYNE1 SYNE2 SYNRG SYT11 SYTL2 SYTL3 TAB2 TADA3 TAF15 TAF1B TAF2 TAF7 TANK TAOK1 TAPBP TARDBP TARS1 TASOR TASOR2 TAX1BP1 TBK1 TBX21 TC2N TCEA1 TCF12 TCF25 TCHP TCP1 TDG TECR TENT5C TERF2 TERF2IP TES TFAM TFCP2 TGFB1 TGFBR1 TGFBR2 TGFBR3 TGIF1 TGOLN2 TGS1 THAP11 THAP12 THAP5 THEMIS THOC2 THRAP3 TIA1 TIGIT TIMM10B TIPRL TLE5 TLK2 TLN1 TM9SF2 TM9SF3 TMA7 TMBIM4 TMC6 TMED10 TMED5 TMED7 TMEM131 TMEM167A TMEM223 TMEM259 TMEM33 TMEM35B TMEM43 TMOD3 TMPO TMSB4X TMX1 TNFAIP3 TNFAIP8 TNFRSF1B TNFSF10 TNFSF14 TNIK TNKS2 TNRC6C TOB1 TOB2 TOMM22 TOMM5 TOMM6 TOMM7 TOMM70 TOP1 TOP2B TOPBP1 TOR1AIP1 TP53BP2 TPGS2 TPM3 TPM4 TPR TRABD TRAF5 TRAM1 TRANK1 TRAPPC10 TRAPPC5 TRAPPC8 TRAT1 TRERF1 TRIM14 TRIM22 TRIM25 TRIM26 TRIM27 TRIM33 TRIM4 TRIM44 TRIM52 TRIM59 TRIM69 TRIM73 TRIP11 TRIP12 TRMT112 TRNT1 TRRAP TSC22D3 TSC22D4 TSEN54 TSPAN2 TSPYL1 TSPYL2 TTC3 TTC38 TUBA4A TUBB TUBGCP2 TUG1 TULP4 TUT4 TUT7 TXLNA TXN TXNDC15 TXNDC17 TXNIP TXNRD1 TYROBP TYW3 U2SURP UBA52 UBALD2 UBAP2L UBC UBE2H UBE2L3 UBE2Q1 UBE2Q2 UBE2V1 UBE3A UBL3 UBL5 UBLCP1 UBN2 UBQLN1 UBR1 UBR2 UBR5 UBTF UBXN4 UCHL5 UCP2 UFL1 UGGT1 UHMK1 UPF1 UQCR10 URI1 USF2 USF3 USO1 USP1 USP10 USP14 USP15 USP16 USP24 USP25 USP28 USP34 USP47 USP48 USP7 USP9X USP9Y UTP6 UTRN UTS2 VAMP2 VAMP5 VAMP8 VCL VCPIP1 VEZF1 VIM VIRMA VPS13B VPS13C VPS26C VPS35 VPS36 VPS37B VPS41 VPS4B VPS51 VPS53 VSIR VTA1 WAC WAPL WASF2 WASHC2A WASHC4 WBP4 WDR26 WDR48 WDR74 WDR82 WIPF1 WIPF2 WNK1 WWP1 XAF1 XBP1 XCL2 XIAP XPA XPC XPO1 XRCC5 XRN1 XRN2 YME1L1 YPEL3 YTHDC1 YTHDC2 YTHDF3 YWHAB YWHAE YWHAG YWHAH YWHAQ YWHAZ YY1 ZAP70 ZBTB11 ZBTB20 ZBTB35 ZBTB37 ZBTB38 ZBTB4 ZBTB44 ZBTB7A ZC3H13 ZC3H15 ZC3H6 ZCRB1 ZDHHC20 ZDHHC5 ZFAND6 ZFC3H1 ZFP36 ZFP36L1 ZFP36L2 ZFP91 ZFPM1 ZFR ZFX ZFYVE16 ZGPAT ZKSCAN1 ZMAT2 ZMAT3 ZMYM4 ZMYM5 ZMYND11 ZNF106 ZNF141 ZNF148 ZNF217 ZNF267 ZNF292 ZNF322 ZNF331 ZNF33A ZNF33B ZNF585A ZNF638 ZNF644 ZNF652 ZNF675 ZNF721 ZNF770 ZNF827 ZNF830 ZNF831 ZNF91 ZNFX1 ZNHIT6 ZRANB2 ZZEF1

Column: CTM2-13-e1503-s003.xlsx-CD8memory_PDDMvsH-Unnamed_0
Caption: and PDDM, we investigated the DEGs for each cell type (Figure 2A and Tables **S3**)  Supporting information  Click here for additional data file
Genes (603): A2M AASDHPPT ABCD2 ABHD14B ACADVL ACBD3 ACTB ACTR2 ACTR3 ADRB2 ADSL AFTPH AGGF1 AHCTF1 AHNAK AKT3 ALYREF ANKHD1 ANKIB1 ANKRD17 ANTKMT ANXA2 ANXA5 APBB1IP APC APOBEC3G APOL6 ARCN1 ARF5 ARGLU1 ARHGAP25 ARHGAP26 ARHGDIB ARHGEF18 ARID5A ARL14EP ARL5A ARL6IP1 ARL6IP5 ARPC1B ARPC5 ARPC5L ARPP19 ARRDC2 ASCC3 ASXL2 ATAD2B ATF7IP ATM ATP2B4 ATP5ME ATP6V0C ATP6V0E1 ATP8B2 ATR ATRX ATXN7 ATXN7L3B BACC1 BCL11B BDP1 BEX4 BIN1 BIRC6 BMI1 BPTF BTF3 BTG1 C12orf75 C18orf32 C1orf56 CALCOCO2 CALM1 CALM2 CANX CAPN2 CAPRIN1 CAPZB CASP8AP2 CAST CCDC82 CCDC88C CCND3 CCNL1 CCR5 CCR7 CCZ1 CD2 CD37 CD3D CD3E CD3G CD48 CD55 CD69 CD7 CDC42EP3 CDK12 CEBPB CEMIP2 CENPK CEP350 CERT1 CHCHD1 CHD2 CHD4 CHLSN CHORDC1 CIAO2A CIAO2B CIRBP CLIC1 CMC1 COA8 COPB1 CORO1A COX16 CREM CRIP1 CSNK1A1 CSRNP1 CTSC CTSW CUTA CX3CR1 CXCR4 CYFIP2 CYTIP CZIB DBI DDIT4 DDX23 DDX39B DDX46 DEK DIAPH1 DNAJB1 DOCK2 DOCK8 DTX3L DUSP1 DUSP2 DYNLL1 DYRK2 E2F3 EEF1A1 EEF1D EEF1G EGLN2 EIF3D EIF3F EIF3L EIF4A1 EIF4E3 EIF4EBP2 EIF4G2 EMB EMP3 EOMES EPB41 EPSTI1 ERAP2 ERCC5 ETNK1 EVI2A EVL F8A1 FAM107B FAM174C FAM177A1 FGFR1OP2 FKBP2 FKBP5 FKBP8 FNBP1 FOS FOSB FOSL2 FRYL FTH1 FXYD5 FYB1 G3BP1 GABARAP GABARAPL1 GADD45A GAPDH GBP5 GCLM GET3 GIMAP1 GIMAP4 GIMAP5 GIMAP6 GIMAP7 GIMAP8 GLIPR1 GLS GNG10 GNLY GOLGA4 GPR174 GPS2 GPSM3 GZMA H1-2 H1-3 H1-4 H2AC20 H2AC6 H3-3B H3C4 H4C3 HBB HELB HERPUD1 HEXD HLA-C HLA-DPB1 HLA-DQA1 HLA-DRB5 HMGN4 HNRNPA0 HNRNPC HNRNPH1 HNRNPU HNRNPUL2 HOPX HP1BP3 HSP90AA1 HSP90B1 HUWE1 IFITM1 IFNG IGF2R IGFLR1 IKZF3 IL2RB IL7R ILRUN INPP4B IQGAP1 ISG20 ITGA4 ITGAL ITGB2 ITSN2 JAK1 JUNB KIAA0040 KIF21A KIF2A KLF2 KLF9 KLRG1 KLRK1 KMT2A KRTCAP2 LAPTM5 LBH LCP1 LCP2 LDHB LEF1 LENG8 LEPROTL1 LGALS1 LIMD2 LIME1 LITAF LNPEP LPAR6 LPIN2 LSM2 LUC7L2 LY6E LY75 LYZ MACF1 MAN1A1 MAP4 MBD2 MBNL1 MBP MDFIC MDH2 METRNL MIA2 MICOS10 MICOS13 MIER1 MIF MMP24OS MOB1A MORC3 MRPL38 MRPS24 MSN MT-ATP6 MT-CYB MT-ND1 MT-ND2 MT-ND3 MT-ND5 MT-ND6 MTLN MTPN MYCBP2 MYH9 MYL12A MYL12B MYL6 MYSM1 NAP1L1 NCBP2AS2 NCOR1 NCOR2 NDUFA13 NDUFA3 NDUFA7 NFKBIA NGRN NIBAN1 NIN NKG7 NME2 NR4A2 NSF NUFIP2 NUP42 OAZ1 OPTN OSBPL8 PAFAH1B1 PAG1 PAGR1 PAK2 PANK3 PARP1 PARP14 PARP4 PDE4B PDE4D PFDN4 PFN1 PGAM1 PGGHG PIK3CG PIK3IP1 PIK3R1 PIM2 PIM3 PLAAT2 PLAAT3 PLAAT4 PLCG2 PLEK PLK3 PLSCR3 PNPLA2 PNRC2 POLD4 POLR2J3 PPDPF PPP1CA PPP1R12A PPP4R3B PRDM1 PRKACB PRKDC PRORP PRP4K PRRC2C PSMA2 PSMA6 PSMB10 PSMB8 PSMD9 PTBP3 PTMS PTPRC PYHIN1 RAB10 RAB2A RAB4B RAB5IF RAB8B RABEP1 RAD50 RANBP6 RAPGEF6 RASGRP1 RBIS RBM27 RBM3 RBM33 RBM38 RBM4 RECQL RESF1 RGS1 RHOG RIGI RIPOR2 RNASEK RNF213 RO60 ROCK1 RPL10 RPL12 RPL13A RPL15 RPL17 RPL22 RPL23 RPL23A RPL26 RPL27 RPL27A RPL28 RPL29 RPL3 RPL31 RPL32 RPL34 RPL35 RPL35A RPL36 RPL36A RPL36AL RPL37 RPL37A RPL39 RPL41 RPL5 RPL6 RPL7 RPL8 RPP21 RPS10 RPS11 RPS13 RPS15A RPS17 RPS18 RPS19 RPS2 RPS20 RPS25 RPS26 RPS27 RPS28 RPS29 RPS3A RPSA RSBN1 RSBN1L RWDD3 S100A11 S100A4 S100A6 S1PR1 S1PR4 SACS SAMSN1 SARAF SARNP SCAF11 SCLT1 SELENOH SEPTIN1 SEPTIN11 SEPTIN2 SEPTIN6 SEPTIN7 SEPTIN9 SERBP1 SETX SF1 SF3B1 SH2D1A SH3KBP1 SHFL SKAP2 SLAMF7 SLC66A3 SLF2 SLFN11 SLFN5 SMARCA5 SMARCAD1 SMARCE1 SMC3 SMC5 SMG1 SNX6 SOCS1 SPATA13 SPCS3 SPN SRGN SRRM2 SRSF1 SRSF5 ST8SIA4 STAG2 STAT1 STK17A STK26 STK39 STRN STX7 SUPV3L1 SYNE1 SYNE2 SYNRG SYT11 TAF7 TASOR TASOR2 TCEA1 TCF25 TECR TGFBR3 THAP12 TLE5 TLN1 TM9SF3 TMBIM4 TMED5 TMEM259 TMEM35B TMOD3 TMPO TMSB4X TNFAIP3 TOMM5 TOMM6 TOP1 TOP2B TPM3 TPM4 TPR TRABD2A TRANK1 TRAPPC10 TRAPPC5 TRIM52 TRIM59 TRIP12 TSC22D3 TSPYL2 TTC3 TUBA4A TUG1 TUT7 TXK TXNIP TXNRD1 UBALD2 UBC UBE2V1 UPK3BL1 USP1 USP28 USP34 USP9Y UTRN UTS2 VAMP2 VCL VEZF1 VIM VPS13C VPS36 VPS4B WDR82 WNK1 XPO1 XRCC5 XRN1 YME1L1 YPEL3 YPEL5 YTHDC1 YWHAB YWHAZ ZBTB11 ZBTB38 ZFP36 ZFP36L2 ZFP91 ZGPAT ZMAT2 ZNF217 ZNF267 ZNF331 ZNF33A ZNF585A ZNF654 ZNF737 ZNRD2 ZRANB2
